Paper: PMC2896697 (part 1 of 4)
Source: Rummagene, which extracts columns of genes from supplementary tables. Genes are given as human symbols even where the study used another organism, and not in the table's order.

Column: 425939.f1.xls-UP-hsa-mir-636
Caption: Supplementary materials contains “Gene Ontology Analysis”. Targets were predicted for all identified differentially expressed miRNA families. In total 5765 unique target genes were predicted for 64 of the differentially expressed miRNAs  Click here for additional data file
Genes (450): ABCA1, ABCG4, ABL2, ABRAXAS2, ACSL1, ACTN1, ADAMTS14, ADARB1, ADCY1, ADCY9, ADGRB3, ADGRL1, ADIPOR2, AFF4, AGAP1, AGFG2, AIF1L, AKIRIN1, AMER1, AMER2, ANKRD13B, ANKRD52, AP3M1, ARAF, ARF1, ARF6, ARHGEF12, ARID4B, ARK2C, ARL5B, ARPP19, ASIC1, ASPNAT, ATAT1, ATP2B4, ATP8B4, ATXN2L, B3GAT1, BAHD1, BCAT1, BEND3, BICD1, BICDL1, BIRC6, BIVM, BMI1, BPNT2, BRCC3, BRINP3, BRPF3, C3orf70, C6orf120, CACNA1I, CADM2, CALN1, CALU, CASKIN1, CBL, CC2D1A, CCDC88A, CDC42SE2, CDCA7L, CELSR2, CENPB, CEP68, CETN2, CHST8, CLCN5, CLK3, CNOT6L, CPNE8, CRIM1, CRKL, CROT, CSMD3, CTDSPL, CTNND2, CUL3, DAAM1, DBN1, DBNDD1, DCBLD2, DCLK1, DCP2, DCUN1D1, DCX, DDX6, DESI2, DIRAS2, DLG2, DLST, DNAAF9, DNAL1, DOCK9, DOLPP1, DPP6, DPY19L3, DUSP5, DYRK1A, EBF3, ELMO1, EMX2, EPB41L1, EPHA8, ERRFI1, EXOC5, FAM13A, FAM222A, FAM3C, FAM78A, FBXO30, FBXO41, FCHO2, FLRT3, FOXN3, FOXP2, FRAS1, FRMD4A, FRMPD4, FRYL, FUT9, FYCO1, FZD4, GAB2, GABRB2, GABRB3, GALNT13, GAN, GAPVD1, GDE1, GDPD5, GET4, GLCE, GNB1, GNG3, GPAM, GPD1L, GPR137C, GPR153, GPR85, GRIA2, GRIA4, GRIK2, GRIK3, GRM1, GSKIP, GUCY1A2, HAPLN1, HCFC1, HCN3, HCN4, HIC2, HIF1AN, HIVEP1, HLF, HNRNPA1, HOXA10, HOXB3, HOXD10, HP1BP3, HS3ST2, HS3ST3B1, HS6ST3, HTRA3, IKZF1, INHBB, INSYN2A, INTS6, IPO8, IRAG1, IRF9, ISLR2, ITGA9, ITM2C, ITSN1, JADE1, JADE2, JADE3, JDP2, KALRN, KANSL1, KCNIP3, KCTD16, KCTD9, KIF21B, KIT, KLF12, KLF3, KPNA1, L3MBTL4, LASP1, LCORL, LDLRAD4, LDOC1, LHFPL6, LIFR, LMNB1, LMO3, LRIG1, LRRC7, LYSMD3, MAFG, MAGI2, MAP3K20, MAPK8IP3, MARCKS, MBD6, MBNL1, MBNL2, MCC, MDGA1, MDGA2, MECP2, MED12L, MED17, MIDEAS, MINAR1, MINDY2, MITF, MOSPD1, MRGBP, MTMR12, MVB12B, MYO16, MYO1D, MYORG, MYT1L, NACC1, NAPEPLD, NAV3, NCAN, NDRG4, NECTIN1, NHSL3, NMT2, NOVA1, NPAS2, NPY1R, NRN1, NRXN1, NUDT10, NUFIP2, NUP50, OBI1, ONECUT2, OTUD7B, OXSR1, PAG1, PALM2AKAP2, PAN3, PAX2, PBX2, PCGF2, PCLO, PDE12, PDGFRA, PDSS2, PEX5L, PHAF1, PHC3, PHF20, PI4K2A, PIEZO2, PIGH, PIK3R1, PKN2, PLCL2, PLD5, PLPPR4, PLXNA1, PLXNA4, POLD3, POLH, PPME1, PPP1CB, PPP1R12C, PPP1R26, PPP2R2A, PPP2R2C, PRKCE, PRKG1, PROC, PSEN1, PTP4A1, PTPA, PTPN11, PTPN9, PTPRK, PTPRT, PUM1, PURB, RAB6A, RAB6C, RABEP1, RANBP10, RAP1A, RAP1GDS1, RAPGEFL1, RARA, RASSF2, RBM47, RCC1, RCOR1, RELN, RET, RFFL, RGS20, RHOBTB1, RICTOR, RIMBP2, RIMS1, RIMS3, RIMS4, RNF139, RNF220, RNF38, RNF41, ROBO1, ROBO2, RPS6KA2, RPS6KA3, RRP1B, RTN3, RUNX2, RYBP, SAMD12, SAMTOR, SASH1, SCAF11, SCAMP5, SCN2B, SCRT2, SEC14L1, SEC61A1, SEMA4A, SEMA6A, SEMA6B, SENP1, SERBP1, SERP1, SERTAD2, SFMBT2, SFRP2, SGCD, SH3GL1, SH3TC2, SHANK2, SHC4, SHMT1, SIK2, SIX3, SLC12A2, SLC1A2, SLC24A4, SLC35B2, SLC35F1, SLC39A1, SLC5A3, SLC6A1, SLC6A17, SLCO5A1, SMCHD1, SMIM3, SMPD3, SNF8, SNTB2, SNX13, SNX18, SNX4, SOCS3, SOCS6, SOCS7, SOX11, SOX5, SP1, SPECC1L, SPRED2, SPSB1, SRGAP2, SRP72, SSR1, SSR3, ST8SIA4, ST8SIA5, STAM2, STX11, STXBP1, SV2A, SV2B, SYNGR1, SYS1, SYT13, TACC1, TANC2, TBC1D12, TBC1D8B, TBX15, TCF20, TCF4, TFAP2E, TGFBR2, THTPA, TMEM132B, TMEM163, TMEM178A, TMEM25, TMEM68, TNC, TOB1, TOX3, TPD52, TRAF5, TRHDE, TRMT9B, TSPAN9, TUB, TXNDC5, UBE2E2, UBE2H, UNC13A, UNK, USP31, USP32, USP34, VASH2, VAT1, VOPP1, WASF3, WDR48, YEATS4, YTHDF3, YWHAZ, ZBTB11, ZBTB34, ZBTB41, ZC3H12C, ZC4H2, ZDHHC23, ZDHHC8, ZEB2, ZFX, ZFYVE26, ZMIZ1, ZMIZ2, ZNF518B, ZNF605, ZNF609, ZNF654, ZRANB1, ZYG11B

Column: 425939.f1.xls-UP-hsa-mir-619
Genes (116): AAK1, ACVR2B, AGAP2, AGFG1, AHCTF1, AMBRA1, AQP2, ARHGEF12, ARNT, BACE1, BCL2, BRPF3, BSPRY, C1orf122, C1orf21, CACNB3, CALM2, CD3G, CD47, CLCN5, COL4A6, CPEB2, DAAM2, DCX, DOCK3, DORIP1, EDARADD, EFNB1, EGR3, ELK1, EPB41, FAM131B, FAM76A, FOXG1, FOXJ1, GABPA, GAL3ST3, GARRE1, HCN4, HMBOX1, HSPA12A, IGSF3, KDELR3, KDM7A, KLF13, KLHL18, KLHL3, L2HGDH, LIN28A, LRRC8E, LSMEM2, LUC7L3, MARCKS, MDGA2, MED9, METAP1, METTL9, MID1, MKRN1, MRTFB, MSI1, MYO1E, NDRG3, NFKBIZ, NUFIP2, OGT, PAPOLA, PCBP1, PCBP2, PCDH9, PCGF3, PDE1B, PHC2, PHF20, PIP4K2B, PPP1R15B, PRRC2C, RAG1, RBM12, REEP3, RFX5, RNF144A, RNF44, RUNX1T1, SAMD5, SCARA5, SHANK2, SLC39A14, SLF2, SMARCC1, SOX11, SPOPL, SRRM4, SRSF3, SYT9, TAL1, TEAD1, TEF, TGFB3, TGFBI, TGFBR1, TGFBR3, THRB, TNKS2, TNNI1, TRAF7, UBE2W, UNC119B, VPS45, WBP1L, XPNPEP1, XPO5, ZBTB47, ZCCHC2, ZNF211, ZNF507

Column: 425939.f1.xls-UP-hsa-mir-1302
Genes (91): ABI1, ACSL6, AFF1, AKAP6, ANKRD52, APOA4, ATRX, BACE1, C2CD2L, CACNA1C, CALM3, CBL, CCDC32, CD207, CDK19, CTBP2, DDX6, DNAAF9, DNAJC22, DOCK3, DUSP3, EIF4E3, ENSA, ENTPD1, EXT1, FAM120C, FBXO11, FBXO41, FBXW7, FGFR2, GCSAM, GPS2, HNRNPA3, KANK4, KDM7A, LIN28A, MAP2K3, MARK4, MAST3, MCAM, MDGA1, MED1, MEF2D, MIDEAS, MMAB, MRPS25, MTF1, MXD1, NPTX1, NR3C2, NRK, ONECUT2, PAN2, PBX2, PDE11A, PJA2, PLEKHS1, POU4F1, PRX, RAB37, RAD23A, RANBP10, RASL10B, RETREG2, RIMS3, RPS6KA3, RUSC1, SCN4B, SEMA5A, SLC35E3, SLC4A4, SMAD2, SMCHD1, SOCS3, SORBS1, SZRD1, TMEM106B, TNPO3, TP53AIP1, TRAF4, TRPS1, TYRO3, UBA6, USP15, USP48, VAPA, VPS54, VSNL1, YWHAZ, ZIC1, ZRANB1

Column: 425939.f1.xls-UP-hsa-mir-1273
Genes (13): CNBP, CNOT2, CPNE4, DYRK2, FOXP4, KCMF1, KRT3, NAA50, NUFIP2, PAN3, REM2, USP10, ZC3H7B

Column: 425939.f1.xls-UP-hsa-mir-1290
Genes (196): ACSL4, ADAMTS4, ADGRL2, AFF4, AGO1, AMER1, ANAPC16, ANK1, ANKFY1, ANKH, ANKRD13C, ANKRD22, ANKRD50, ANKRD52, ANTXR1, AP3S1, APBB3, ARHGEF26, ARL4C, ARRDC3, ASB8, ATF7IP, ATG14, BAIAP2, BCL7A, BECN1, BEND4, BICD2, BPTF, BRWD1, C1QTNF2, C21orf91, CALM2, CAMK2A, CBFA2T3, CCDC178, CDC27, CDKN2B, CEP63, CHUK, CLIC6, CNTD1, COL12A1, COLEC12, CPEB2, CREB3L2, CREB5, CREBBP, CTBP1, CTNND1, CYB5B, DBN1, DCDC2, DCX, DPY19L2, DTD2, DTL, DYRK1A, EHHADH, EIF4B, ELAVL3, EN2, ERBB4, ETV1, EVA1A, FAM131B, FAM13A, FAM168B, FAM53C, FAXC, FBXO45, FGF12, FMO2, FRMD6, FXR2, GALNT13, GARRE1, GK5, GLIPR1, GOLGA1, GTF2I, HACD2, HELZ, HNRNPU, HOXC13, HS3ST1, IMPACT, INSIG2, INTS6, IRAK2, KCNAB1, KCNMA1, KHDRBS1, KIF13B, KIF19, KLF9, KLHDC8A, KLHL28, KPNA1, LIX1, LPIN1, LPIN2, LPP, LRCH1, LRFN1, LRRTM2, LTA, MAF, MBNL2, MCU, MIER3, MOB3B, MRO, MTMR3, MTMR4, MUC21, NCOA2, NEK11, NEO1, NFIX, NIPSNAP2, NKX2-2, NLGN3, NLRC3, NPR3, NTRK2, OLFML3, ONECUT2, OXNAD1, PANK1, PDZD2, PGM2L1, PHLDA1, PI15, PPP1CB, RBM17, RNASE11, RNF144A, RNF207, RPS6KB1, RTKN2, RTL4, SDHC, SEC62, SEPHS1, SGCD, SH3TC2, SHB, SIK2, SLC12A6, SLC4A7, SLU7, SMIM43, SNX30, SORCS1, SP2, SPTSSA, SRCIN1, SREK1, SRGAP1, SRGAP2, ST8SIA4, STAG2, STEAP4, STK17A, STK3, STXBP5L, TAB3, TAFA5, TEAD3, TEDDM1, TENT4A, TFAP2B, TGFBR1, THTPA, TLL1, TMCC1, TMEM132D, TMEM161B, TMEM182, TMEM242, TMEM255A, TNIP1, TNRC6B, TPRG1, TRMT9B, UBE2G1, UBXN10, USP49, VIRMA, VPS54, WBP1L, WBP2, ZDHHC21, ZFHX3, ZFP36L2

Column: 425939.f1.xls-UP-hsa-mir-1268
Genes (9): CAMK2G, FJX1, HPD, HRH3, MMEL1, NECTIN1, NXF1, SOX12, ZNF713

Column: 425939.f1.xls-UP-hsa-mir-1178
Genes (132): ACVR1B, AFF4, AHCYL1, ANKRD17, ANKRD52, ATP6V0A2, BDH2, BNIP2, C21orf91, CABP4, CAVIN1, CBLN2, CCDC93, CDH13, CELF6, CELSR3, CMPK1, CNOT2, CNOT6L, CRHR1, CRY2, DOCK3, DPY19L1, DPYSL3, DUSP6, EGR3, EIF5, EIF5A2, ELAVL3, ELFN2, EPB41L1, FAT3, FBXO33, FBXW11, FKBP4, GABRB2, GLS, GPATCH8, GPM6A, GPR26, GPR85, GRIN3A, GUCA1B, H3-3B, HNRNPA3, HS2ST1, INO80, INSIG1, IPO5, KCNG3, KCTD12, KDM5B, LCOR, LDLRAD4, LEMD3, LIN28A, LUC7L2, MAEA, MAGI2, MAP3K20, MAP4, MAPK9, MARCKS, MEX3B, MINK1, MMGT1, MRPS10, MSRB3, MXD4, MYH10, MYO1D, NAV3, NCALD, NFASC, NPTN, NRN1, NUDT21, ONECUT2, PATJ, PNOC, PSD2, PTGFRN, PTPRN, PTPRO, RAB15, RABL3, RCC2, RETREG3, RIC8B, RIMBP2, SCN1A, SCN2A, SEMA5A, SFTPC, SH3TC2, SLC35F6, SLC45A3, SNTA1, SOS1, SPTLC1, SRF, SRPRA, SRSF2, SRSF8, SSR1, STC1, STUB1, SURF4, SV2B, SYDE1, TGFA, TGIF2, TMEM121B, TMEM184B, TMEM266, TNS2, TRAM2, TRIM67, TSLIG3A, UBR5, UCMA, USP7, VAPA, VCAM1, WDFY1, ZBTB24, ZMAT4, ZNF385A, ZNF395, ZNF579, ZYG11B, ZZZ3

Column: 425939.f1.xls-UP-hsa-mir-1246
Genes (108): ABHD2, ADAMTS6, ADRB1, AFF3, AGO1, AKAP6, ANKFY1, AQP1, ARHGAP24, ARHGEF26, ATXN7L3, AXIN2, BACH2, BAHD1, BEND4, BICRAL, BRWD1, CALM2, CAMK2G, CAV1, CCDC178, CCER1, CCNG2, CDH2, CELF2, CLASP1, CNOT2, CPLX2, CREB5, CREBL2, CTNND2, DENND10, DGCR2, DLG3, DYNC1I1, DYRK1A, EBF1, EIF2AK3, FAM53C, FAXC, GARRE1, GNRHR, GRHL1, GRIA1, H2AJ, HAUS6, HCAR2, HCAR3, HIPK1, HIPK2, HNRNPA3, HS3ST1, HYCC2, IP6K1, JARID2, KCNAB1, LPIN2, LRATD1, LRRTM2, MAFK, METAP2, MEX3C, MIER3, NEO1, NFIB, NHLH2, NIPBL, NPAT, NTRK2, NUP153, NUP50, OLFML2B, PALM2AKAP2, PIK3C2A, PLAGL2, POLH, PPP1R11, PRKCE, PSD3, PTCH1, PURB, QTRT2, REPS2, RTKN2, S1PR3, SCN3A, SEMA6A, SH2B3, SLC17A8, SLC38A2, SLITRK5, SPTY2D1, SYT11, TEAD1, THRB, TLK2, TMEM182, TMEM242, WASF3, ZBTB21, ZBTB40, ZC3H10, ZCRB1, ZFP36L1, ZNF28, ZNF697, ZNF701, ZSCAN31

Column: 425939.f1.xls-UP-hsa-mir-566
Genes (9): C1QL4, CABP1, FHL1, PDSS2, PSKH1, RALGAPB, RTN2, ST7L, ZNF282

Column: 425939.f1.xls-UP-hsa-mir-1226
Genes (186): AAMP, ACVR1B, ADRA2A, AFF2, AGO1, AGPAT3, AKAP6, ANKRD52, ARHGAP26, ATG2B, ATXN7L3, BCL2L1, BEND4, CAMK2G, CAST, CAVIN1, CBX3, CCND2, CCND3, CDC42, CHMP6, CNBP, CPEB4, CREBBP, CRTAP, CTNS, DACH1, DCLK3, DCX, DIPK2B, DLG2, EEIG1, ELAVL3, ENAH, EPPIN, ERC1, FBXO11, FBXW2, FBXW7, FGF9, FOSB, GAS7, GGCT, GNPNAT1, GPX4, GRIN2A, HAPSTR1, HDAC5, HIF1AN, HMGN2, HOXA3, HOXD3, HPCAL4, IGFBP5, IL10RB, IL11RA, INSR, IRF2BP2, IRF2BPL, JPT1, KCNC1, KCNJ12, KCNMA1, KIF13B, KY, LASP1, LMO3, LMTK1, MAFG, MAMLD1, MAP4K4, MAT2A, MAU2, MED13L, MEGF9, MGAT4B, MIEF1, MIPOL1, MMP28, MORF4L1, MPDU1, MTPN, MUC1, MXRA7, NAA50, NANOS2, NFYB, NR2C2, NRAS, NRIP1, NRP1, NUP160, OGT, ONECUT2, OSBP2, OSBPL3, OTUB1, OXSR1, P3H1, PACSIN1, PCDHGA1, PCDHGA10, PCDHGA11, PCDHGA12, PCDHGA2, PCDHGA3, PCDHGA4, PCDHGA5, PCDHGA6, PCDHGA7, PCDHGA8, PCDHGA9, PCDHGB1, PCDHGB2, PCDHGB3, PCDHGB4, PCDHGB5, PCDHGB6, PCDHGB7, PCDHGC3, PCDHGC4, PCDHGC5, PDIK1L, PHC1, PHC2, PHF21A, PITPNA, PLCXD3, PLSCR3, POLR2J3, PPFIBP1, PPP6R2, PRELP, PTDSS1, PTOV1, RAB15, RANBP10, RAPGEF2, RBM24, RCAN2, RGS6, RIMKLB, RPS6KB1, RRP1B, RYBP, SERBP1, SKA2, SLC25A45, SLC35F6, SLC6A17, SNX13, SOX11, SOX5, SPIN1, SPTBN4, SRSF7, SYNC, SYNGR1, SYT7, TBC1D24, TEF, TFDP1, TFEC, THRAP3, TMED10, TMEM129, TMEM250, TMEM260, TRAF5, TRAM2, TRMT5, TSC22D3, TUSC2, UBXN7, VAX1, VPS25, WDR45B, WDR5, YBX3, ZFAND3, ZFPM2, ZKSCAN8, ZMIZ1, ZNF276, ZNF524, ZNRF1

Column: 425939.f1.xls-UP-hsa-mir-635
Genes (81): AAK1, ACTR1A, AFF3, AKAP6, ALAD, AMMECR1L, AQP1, ASIC2, ATF7, ATP6V1C2, ATXN7L3, BCL2L1, BRSK1, BTBD1, C1QTNF5, CCDC6, CCDC88B, CDK12, COA3, COPS2, CORO1C, COXFA4L2, DCAF5, DCP1A, EDNRB, ERLIN1, FAM120C, FAM131B, FNIP1, GABBR2, GLS, GPR180, HACL2, HNRNPU, HPCAL4, HS6ST3, IGFBP4, IQSEC2, ITCH, JOSD1, KCNJ5, KCTD11, LRAT, LRP6, MBD2, MED29, METTL8, MRPS25, NAA15, NAPA, NLK, NSD3, PCDH1, PCYT1B, PEAK1, PIK3R1, PLAGL2, PPFIA3, PPP3CA, PREB, PTPRM, RPS29, RRP15, RUNX2, SASH1, SGSM1, SIDT2, SLC11A2, SLC22A3, SLC35E3, STX2, TET3, TIAL1, TOP2A, TRAF4, TSHZ3, UBE2D3, UBE2J1, ZBTB40, ZNF148, ZNF385A

Column: 425939.f1.xls-UP-hsa-mir-627
Genes (82): ACVR2B, ANO6, ARL5B, ATP9A, ATXN10, BIVM, CA7, CALHM5, CALN1, CDC42SE1, CDK6, COPS7B, CREG2, CYB5D1, DSEL, EFNB2, ERP44, FAM78A, FCHSD1, FCHSD2, FZD4, GPRIN3, HCFC1, HIRIP3, ISL2, ITGA4, KCNB1, KCNJ12, KDM1B, KLHL31, KRT80, LASP1, MAP2K4, MAP3K1, MTMR3, NCMAP, NGFR, NOL6, NSUN4, ODR4, PAX8, PHLPP2, PHOX2B, PLXDC1, PTPRK, RAB1A, RAB6B, RANBP9, RER1, RGMB, RIMKLA, RNF121, ROM1, RXRB, SCN3B, SH3KBP1, SKIDA1, SMARCD1, SMG5, SOX11, SOX21, STXBP4, SYNGR1, SYNPO2, TENM4, TLK2, TNNI1, TP53INP2, TRIM9, TYSND1, UBTD2, USF3, USP42, USP9X, VPS25, WDR89, WTAP, YBX2, ZBTB34, ZDHHC5, ZKSCAN8, ZMIZ1

Column: 425939.f1.xls-UP-hsa-mir-518c
Genes (24): BCL9L, CCNL2, EGR1, HOXA3, HOXC8, KCNK12, MTCH2, NFE2L1, NSG2, PRICKLE2, PTPRU, RAP1B, RPS6KA3, SNN, STK4, TBC1D10B, TEAD3, TFAP2A, TFE3, TSN, WDR1, WNK1, ZNF282, ZNF608

Column: 425939.f1.xls-UP-hsa-mir-1185-2
Genes (53): ABAT, ADO, ASB12, ATN1, BAZ2B, CALU, CBFA2T3, CCDC121, CCM2L, CCND2, CELF2, CNOT6L, CPM, DCUN1D1, DDX3X, DISC1, DMXL1, EPHA8, FBXO45, FOXM1, FOXP1, FXR2, GATA2, HAPSTR1, HES5, HINFP, KIAA0408, KLHDC8B, MAPK14, MED13, MLLT6, NKAIN2, PPP2R2A, PPP2R3A, PRRC2C, PURB, RETREG2, RETREG3, SGCD, SLC25A53, SLC46A3, SLC6A17, SOBP, TMEM182, TMF1, TRPS1, UROD, UTP25, UVRAG, WNK3, XK, YAF2, ZNF771

Column: 425939.f1.xls-UP-hsa-mir-1289-1
Genes (82): AFF1, AKIRIN1, ARF5, ARHGAP26, ATP11B, ATP4A, ATXN7, BAIAP2, BLCAP, BMP1, BRD4, CALCR, CALM1, CCDC13, CCDC71, CCNL2, CDC42SE1, CDIP1, CDX2, CSNK1G1, DCAF11, DESI2, EDA, EFNA5, ESS2, EZR, FBXL19, GATA4, GDPD5, GPD1, GRIA2, HS2ST1, ILF3, IRF2, JADE2, KANK4, KCTD15, KDM5B, KPNA1, LMO4, MCL1, NLGN2, ONECUT2, PCBP4, PGAP3, PHC2, PRSS8, PSME1, R3HDM2, RMND5A, RNF4, RXRB, SCN1A, SEMA4F, SLC26A6, SLC35F1, SMAD7, SMG5, SMIM11, SMIM43, SNX18, SRSF1, SSR2, TANC2, TCFL5, TGIF2, TIRAP, TLN2, TMCO2, TMEM35A, TP53AIP1, TP53INP1, TRMT9B, XPR1, XRN1, ZBTB43, ZHX2, ZKSCAN8, ZMIZ2, ZNF385A, ZNF740, ZNRF3

Column: 425939.f1.xls-UP-hsa-mir-539
Genes (420): AAK1, ABCC4, ABI2, ABRACL, ACTR5, ACVR1C, ACVR2B, ADM, AEBP2, AFAP1, AGTR2, AHR, AKT3, AMER1, ANGPT2, ANGPTL2, ANKRD13A, APOLD1, ARFGEF3, ARHGAP26, ARID3A, ARK2C, ARL8B, ARPP19, ASB8, ASXL3, ATAD5, ATG2B, ATL2, ATP6V1A, ATP8A1, ATPSCKMT, ATXN10, AXIN1, BACH2, BAHCC1, BASP1, BCL11A, BSN, BTBD7, BTLA, BTRC, C19orf47, CAAP1, CACNA2D2, CADPS2, CALCOCO2, CAMK1D, CCDC117, CCDC186, CCDC88A, CD276, CDC25A, CDC42BPA, CDCA7L, CDIP1, CDK19, CELF2, CEP63, CFAP52, CHIC1, CHML, CLASP2, CLCN4, CLDN8, CLIC4, CLIC5, CLIC6, CLPTM1L, CMTM6, CNN3, CNR1, COL4A4, COPA, COPS2, CPLANE1, CPSF2, CREB5, CRTAM, CSNK1G1, CTBP2, CTNND1, CYP19A1, CYTH3, DBT, DCAF10, DCP1A, DCP2, DCTN5, DCX, DDX5, DDX52, DEPDC1, DIXDC1, DLGAP2, DNAJB5, DNAJC5B, DNER, DPY19L1, DSCAML1, DSCC1, DSEL, E2F7, EBF3, EDA, EFCAB14, ELAVL1, ELF5, ELK1, ELMOD1, ENAH, EPG5, EPHA7, EREG, ERP44, ESR1, ESRRG, ETAA1, ETV6, EXOC2, F8, FAM114A1, FAM120C, FAM177B, FBH1, FBLN7, FBN1, FBXL7, FBXO30, FBXW11, FGF13, FKBP5, FNBP4, FNIP1, FOXO3, FRAS1, FRAT2, FRS2, FYRD1, G6PC2, GABPB2, GABRB3, GAL3ST4, GALNT17, GALNT7, GCNT1, GK5, GLIPR2, GLT8D1, GOLGB1, GPHN, GPR155, GPR180, GPR26, GRIA1, GRM1, GSPT2, HDAC4, HELZ, HEY2, HIC2, HLCS, HNRNPF, HNRNPK, HNRNPU, HOMER1, HRC, HS2ST1, HS3ST4, HS6ST3, HSDL1, HSPA13, HYCC2, IGDCC3, IGDCC4, IGF1R, IKZF2, ING3, IP6K1, IPCEF1, IPO9, IRF4, ITGA2, JADE2, JTB, KAT7, KATNAL1, KATNIP, KCNC1, KCND2, KDM5C, KDM7A, KIF11, KLF12, KLF13, KPNA3, KRIT1, KRT34, KRTAP11-1, LAMA4, LAMC2, LARP1, LATS2, LECT2, LIPG, LMBR1, LONRF2, LRATD1, LRP6, LRRC4, LYRM7, LZTS1, MACROD2, MANEA, MAP2, MAP3K2, MAP3K8, MAPK1, MAPK8IP3, MAPKAP1, MAPRE1, MBNL3, MED1, MEGF11, MEIS2, MFAP3, MFAP3L, MGA, MITF, MKLN1, MLEC, MMAB, MRE11, MRO, MRTFB, MS4A15, MTF1, MTX3, MYCL, MYLK4, MYO5A, NALF1, NAV1, NDFIP1, NECAP1, NELFA, NELL2, NEUROD4, NFIB, NLGN3, NPL, NPR3, NPTX1, NR4A2, NRIP3, NRP1, ONECUT2, OTUD3, PABIR2, PALM2AKAP2, PAPOLA, PAPOLB, PCNX1, PCTP, PDE11A, PDE4B, PDE4D, PDE7B, PDLIM5, PDZRN4, PHAX, PHB2, PHF2, PHF21B, PIK3IP1, PIKFYVE, PISD, PITPNB, PJA2, PKNOX2, PLPPR5, PPARA, PPARGC1A, PPFIBP1, PPP1CB, PPP1R2, PPP4R1, PPP4R3A, PRCD, PRICKLE2, PRKAA1, PRKAG2, PRKG1, PSME3, PTAR1, PURB, RAB5C, RAP1A, RASSF2, RASSF5, RCBTB2, RCE1, RFC3, RIC8B, RIMKLA, RNF144B, RNF44, RPRD1A, RRM2, RUNX1T1, RWDD4, SCMH1, SEC16B, SEC62, SELENON, SEMA3A, SEMA3D, SENP5, SENP7, SF3A3, SFXN2, SFXN5, SGCD, SH3PXD2A, SH3TC2, SLC11A2, SLC1A1, SLC22A3, SLC23A2, SLC39A2, SLC71A1, SLCO3A1, SLF2, SLITRK2, SMAD4, SMARCAD1, SMC5, SNAP29, SOST, SOX11, SOX13, SOX4, SPATS1, SPOCK1, SPTBN1, SRGAP3, SRSF10, ST8SIA1, STX12, SYN1, SYNGAP1, TANC2, TBC1D22B, TBK1, TCEAL1, TCEANC2, TCERG1L, TEAD1, TENM4, TENT4B, TET2, THAP2, THOC2, TLNRD1, TMED10, TMED7, TMEM143, TMEM200B, TMTC1, TMX1, TNRC6B, TOMM20, TPD52L2, TRANK1, TRHDE, TRIM14, TRIM2, TRIM45, TRPM6, TSHZ3, TSPAN12, TSPAN2, TXLNB, U2SURP, UBA6, UBE2H, UBE2Q1, UBTF, UNC5D, USF3, USP31, VANGL1, VSIG1, WAPL, WDR44, WIZ, WSB2, XPO6, YBX1, YPEL2, ZBED4, ZC3H18, ZC3H7B, ZFHX4, ZFPM2, ZFX, ZIC1, ZIC3, ZKSCAN1, ZMYM4, ZNF148, ZNF207, ZNF362, ZNF382, ZNF532, ZNF609, ZNF641, ZNF644, ZRANB1, ZSWIM5

Column: 425939.f1.xls-UP-hsa-mir-1247
Genes (6): CPEB4, CREBZF, MYCBP2, PHF21A, RARA, RCC2

Column: 425939.f1.xls-UP-hsa-mir-1272
Genes (85): AASDHPPT, AFG1L, AKAP6, AMBRA1, AP1AR, APAF1, ARHGAP21, ATG12, ATP11A, ATP5MK, BCL11A, CCL20, CDK14, CELF2, CHD9, CXCL12, DACH1, DCAF7, DDX50, DGKG, DIAPH2, DLG3, EDAR, EML4, ENAH, EPC2, ESRRG, F13A1, FAM168B, FOXK2, FOXN2, FOXN3, FRMD6, GATA3, HAPSTR1, HBS1L, HIP1, HIPK2, HIVEP2, HYAL3, IGBP1, KANSL1, KCNN2, KLHL6, KMT5A, KPNA1, LETM1, LRP2BP, LRRC58, LYRM7, MAML3, MBOAT1, MECP2, NCKAP1L, NDEL1, NMT2, NOVA1, PEG10, POLR2J3, PRDM10, PTPN11, RAB6A, RANBP3, RBPMS2, RC3H1, REG3G, SAR1B, SGTB, SLC12A6, SLC24A4, SLC38A1, SLC4A8, SMIM3, SRSF1, STXBP5L, TCERG1L, TET2, TNRC6B, UBE2B, WASL, XPO6, XTBD1, YLPM1, ZC3H6, ZDHHC21

Column: 425939.f1.xls-UP-hsa-mir-324
Genes (268): ABCA1, ABL2, ABRAXAS2, ACTN4, ACVR1C, ACVR2B, ADAMTS5, ADRA1B, AGAP2, AJAP1, AK2, AKT1S1, AKT2, ALDH1A2, AMER1, ANKRD13C, ANKRD54, AP1G1, AQP1, ARF3, ARHGEF6, ATOH8, ATOSB, ATP11A, ATP8B4, ATXN7L3, AUP1, B4GALNT1, BASP1, BAZ2A, BCL3, BMPR1B, BRD2, BRWD1, C2CD2L, CACUL1, CAD, CALN1, CARM1, CASQ1, CAVIN1, CCM2L, CDS2, CELSR2, CERK, CHIC1, CLCN4, CNNM1, CNOT2, COPS7B, CREBZF, CSMD2, CTDSP1, CUEDC2, CUL5, DAG1, DAGLA, DCAF11, DCX, DNAJC18, DPY19L1, DPYSL3, DYNC1LI2, ECEL1, EFNA3, ELAVL1, ELMOD3, EP300, EPHB4, ERI3, ESRRG, EYA4, FAM120C, FAM131A, FAM131B, FBXO11, FBXW2, FIBCD1, FKBP8, FOXO1, FUBP1, FURIN, FYTTD1, FZD4, GAN, GATAD2B, GCH1, GDE1, GDF6, GET3, GGA2, GGT7, GJC1, GNAI2, GNB1, GON4L, GPR107, GRIK3, GSE1, HBP1, HEATR6, HELZ, HIVEP1, HMGB3, HPCAL4, IER5, IGF2, IGF2BP1, ITGA3, KCNH3, KCNIP2, KCTD20, KDM2A, KDM6B, KIF21B, KIRREL1, KLC2, KLF12, KLF3, KLF6, KMT2C, LDLRAD4, LIF, LINGO1, LMOD1, LMX1A, LRRC4, LSM12, MAFB, MAN2A2, MAP1A, MAZ, MDGA1, MED29, MEF2D, MEX3A, MGAT3, MINK1, MOCS1, MRTFA, MTCH2, MTHFR, MTMR3, MTNR1B, MYH10, NAA50, NALF2, NAT9, NCS1, NDFIP1, NEURL1, NFAT5, NIPBL, NKIRAS2, NSMF, NUP58, OAF, OLA1, OSBPL7, OTP, OTUB1, OTUD4, PAFAH1B1, PAGR1, PAPLN, PARM1, PBX2, PCDH19, PCYT1B, PELI2, PHC1, PHC2, PHLDA1, PIK3R1, PLEKHA6, PLEKHM2, PLPPR2, POLDIP3, POU6F1, PPP1R18, PRDM2, PRKCG, PRRC2B, PSD, PSME3, PTPRD, PXN, PYGO2, RAB11FIP4, RAB5B, RAN, RASL10B, RBFOX2, RBMS3, RGL2, RGS14, RIMBP2, RIMS4, RNF169, RNF44, RPA2, RUNX1, RXRB, SAP18, SCAMP5, SCML4, SCN1B, SEC22B, SEMA4G, SH2B1, SH3TC2, SHANK2, SHPK, SLC11A1, SLC23A2, SLC25A27, SMAD2, SMARCD1, SORCS3, SOX1, SOX11, SP1, SP7, SREBF2, SRF, SSH2, ST7L, STAG2, STIP1, SUDS3, SUMF1, SYT12, SZRD1, TAFA2, TAOK2, TENM4, TET2, TET3, TLN2, TMCC1, TMEM135, TMEM229B, TRAF4, TRPS1, TSC22D3, TSEN54, UBL4A, UBTF, VDAC1, VDR, VPS37D, WASF2, WDTC1, YIPF2, YOD1, YTHDC1, ZBTB47, ZBTB7B, ZC3H4, ZC3H7B, ZFHX3, ZFP36, ZFX, ZHX3, ZNF385A, ZNF512B, ZNF532, ZNRF1

Column: 425939.f1.xls-UP-hsa-mir-744
Genes (17): ARL4C, CSMD2, CYP4F22, GRIN2D, JUNB, KCNAB3, KLC2, LRP3, NRGN, PHLDB3, PPFIA3, SH3BGRL3, SPTBN4, TGFB1, UBE2L3, VPS37D, ZNF385A

Column: 425939.f1.xls-UP-hsa-mir-541
Genes (108): ADAMTS7, ADCY1, AGO1, ALPK3, ANKRD52, ARAF, ASIC1, ASXL1, BAGE3, BAHCC1, BAZ1B, BBC3, CABP1, CAMKK1, CDC42BPG, CHMP7, CNTFR, COTL1, CTDP1, DBH, DCX, DGKB, EFNB1, EIF2B3, ELN, EPHA8, ERC1, ETV6, FBXO46, FCHSD1, GABRA4, GAPVD1, GIGYF1, GRIA4, GRID1, GRIN1, GRIN2D, GRK2, HAPSTR1, HOXA11, IRS1, ITGA3, JPH4, KCNMA1, KCTD15, KDM6B, KIAA0930, KIF21B, KPNB1, L1CAM, LENEP, LHFPL4, LRCH4, LSM12, MEX3A, MLEC, MLLT6, MTSS1, NMT1, NPAS2, NREP, NUMBL, OTUD5, PELI3, PFKFB4, PLEKHM1, RAB11FIP1, RFXAP, RGMB, RHO, RNF5, SBK1, SCUBE3, SERPINB8, SEZ6, SHMT2, SLC6A8, SLITRK2, SMG5, SMOC1, SNX1, SORT1, SP1, ST8SIA4, STK35, STK38, STX17, SUPT16H, SYNDIG1L, SYNGR1, TIMP2, TMEM132E, TPPP3, TSPAN9, UBTF, USB1, USP9X, VTI1A, WBP1, WDR82, WNT11, ZDHHC21, ZDHHC5, ZER1, ZNF280C, ZNF385A, ZNF609, ZNF740

Column: 425939.f1.xls-UP-hsa-mir-1254
Genes (129): ADAMTS6, ADAT2, ADIPOR1, AKIRIN1, ALPK3, ANKRD52, AQP2, ATOSB, ATXN7L3, CACNA1C, CADM3, CADM4, CBFA2T2, CCPG1, CD59, CD72, CDK6, CDRT4, CEP350, CHD2, CHRM1, CIITA, CLIP2, COL6A3, CPLX3, CYTH1, DDX6, DLX6, DMTN, DTX1, EBF1, EDC3, FAIM2, FAT3, FAXDC2, FBXO41, FBXO6, FHIP2B, FKBP4, FOXP1, FZD8, GABRA3, GALM, GNG7, GSE1, HIPK2, HOXD13, IER2, IGF2BP2, IGF2BP3, IGSF1, IGSF9B, IP6K1, IRAG1, KANSL1L, KCTD20, KCTD5, KIAA0319L, KIF3B, KLF13, LACC1, LARP1, LIN28A, MECP2, MEF2D, MICAL3, MLEC, MTMR3, MTURN, NECAP1, NECTIN2, NEO1, NFE2L1, NIPBL, NSD2, PADI2, PAPOLB, PARM1, PDAP1, PKM, PLEKHG3, POLM, PPARA, PPP3CB, PSMD10, PTGIS, RAB22A, RAB5B, RBPJL, RMND5A, RNF8, RTL9, SCAMP5, SEC14L5, SEC62, SEMA3G, SEMA4G, SFXN5, SLC24A3, SLC35E4, SLC35F1, SLC35F6, SRPX2, STX1B, SUPT16H, SV2B, TBC1D1, TBKBP1, TET2, TEX261, TFAP2E, TGIF2, TMEM106A, TMEM184B, TMEM35A, TMIE, TNRC6B, TRIB3, TXLNA, UBE2Q1, UBE2W, UCN2, URM1, VPS25, WASL, ZBTB47, ZIC4, ZNF362, ZNF664

Column: 425939.f1.xls-UP-hsa-mir-421
Genes (265): ABCA13, ACACA, ACSL3, ADAMTS18, AFF2, AFF3, AFF4, ANKRD13C, ANKRD17, ARB2A, ARGLU1, ARHGAP26, ARHGAP35, ARHGAP5, ARHGEF9, ARL4C, ARPP19, ASAP1, ASH1L, ATAD2B, ATOSA, ATXN1, BACH2, BCL11B, BCLAF3, BEND3, BMF, BTBD3, BTG2, C2CD5, CACNA1C, CALM2, CALN1, CAMK2A, CAMK2D, CAMTA1, CAPRIN1, CAPZA1, CASD1, CBL, CBX4, CCNL2, CD109, CDC42, CDK6, CHD2, CHD7, CLDN11, CNOT6L, CPEB4, CPLX1, CPNE4, CREBRF, CREBZF, CRIM1, CS, CTDSPL2, CUL3, CUL4B, DDX17, DDX3X, DHDDS, DLX3, DLX6, DNAJA4, DNAJC27, EDARADD, EDEM3, EIF2S2, ELAVL2, ELMOD1, ENAH, ENTPD1, EXOC5, FAR1, FBXL16, FBXW10B, FCHSD2, FGF13, FLRT2, FOXP1, FRK, FRS3, GAS7, GCNT2, GJC1, GRB10, GRIA4, GRM8, GSE1, GSPT1, HDAC4, HMG20A, HMGA2, HMMR, HNRNPA1, HNRNPDL, HNRNPUL2, IGF2BP1, IGSF3, ILF2, INPP5A, INSC, IPO5, JARID2, KANSL1, KAT6A, KCMF1, KCNIP4, KCNJ10, KDM7A, KIF3C, KRAS, LARP4B, LDAF1, LDB2, LDLRAD4, LPGAT1, LRRC4, MAFB, MAGED1, MAGOHB, MAK, MCMBP, MECP2, MEF2C, MEF2D, MEIS2, METTL8, MGME1, MLLT6, MTA1, MTOR, MYH10, NCAM1, NCS1, NDFIP1, NFIA, NFIB, NMB, NOX4, NR2C2, NR3C2, NT5C1B, NUFIP2, NXN, OCIAD1, ONECUT2, PABIR1, PAPPA, PCDHA1, PCDHA10, PCDHA11, PCDHA12, PCDHA13, PCDHA2, PCDHA3, PCDHA4, PCDHA5, PCDHA6, PCDHA7, PCDHA8, PCDHAC1, PCDHAC2, PCGF5, PCLAF, PDCD4, PDE4B, PDGFRA, PFKFB2, PICALM, PIEZO2, PIGA, PLCXD3, PLS3, PLXNA1, POLQ, PPP2R2C, PPT1, PRCC, PRKAA2, PRKD1, PRRG4, PTGER2, PTPRB, PWWP3B, QKI, QTRT2, RAPGEF2, RIMS2, RNF139, RNF44, RPRD1B, RPS6KA3, RRP15, RTL3, RUNX1T1, SAMD12, SCGB2A1, SCGB2A2, SEPHS1, SGIP1, SH2B3, SHANK2, SIRPA, SKIDA1, SLC12A5, SLC25A3, SLC2A4RG, SLC4A4, SLC8A2, SMARCAD1, SMARCD1, SNAP91, SNRNP70, SNX1, SORBS1, SORCS3, SOX4, SP3, SP8, SPCS2, SPRY1, SPTY2D1, SRI, SRSF1, SRSF10, SRSF7, SSR3, STRN3, SUPT16H, SYT14, SYT16, TENM1, TENT4B, TEX261, THAP2, THRB, TIMP2, TMEM170B, TMEM237, TMEM245, TMEM65, TOMM20, TOMM70, TPRG1, TSN, TTBK2, UBE2B, UBE2O, USP7, WWC2, XIAP, XRN1, YTHDF1, YTHDF2, ZC3H12A, ZC3H12C, ZCCHC14, ZNF106, ZNF148, ZNF609, ZNF654, ZNF655, ZNF706

Column: 425939.f1.xls-UP-hsa-mir-1237
Genes (170): ADAMTS1, ADAT2, AFF1, AIF1L, AK2, ANKRD13C, ARHGEF12, ARMC5, ASTN1, BAGE3, BCL6, BCR, C16orf82, CBL, CCDC122, CCDC6, CCND1, CCND2, CDK2, CELSR2, CHST3, CLCN5, CLRN1, CNNM1, CNOT6L, CNTNAP2, CORO6, CPEB2, CPEB4, CREBRF, CYGB, DIAPH2, DIP2C, DLC1, DOK4, DPYSL3, EEF1A1, EIF4A1, ENAH, ENKD1, ENPP1, ERBB3, ERP29, EXOC5, FAM135B, FIGN, G3BP2, GDI1, GNRH1, GOLM2, GOLT1A, GORASP2, GRB10, GRIK3, GZF1, H3-3B, HM13, HMG20A, HNRNPA3, HOXA3, HUWE1, ICMT, ID2, IGF2BP2, ILRUN, IPO9, JPH3, KAT6A, KCNA1, KCNIP3, KCNJ10, KCTD12, KDM8, KIFC3, KPNA1, LIN54, LRATD2, LRIT2, MARCKS, MDGA1, MED26, METTL8, MLEC, MLLT3, MYLK2, MYLK3, NALF2, NFAT5, NFIB, PAK5, PDCD6IP, PDE11A, PHF19, PHLDB1, PI4K2A, PIP5K1A, PLA2G4F, PMEPA1, POLI, POLR3D, PPP2R3A, PRIMA1, PRKCA, PTPRD, PURB, PXDC1, RAB21, RAB6B, RAVER2, RBIS, RBM8A, RC3H1, RFX2, RFX5, RGS1, RNF141, RORC, S1PR2, SCN4A, SCRT1, SEC14L5, SGIP1, SGPL1, SH2B3, SHROOM4, SLC25A25, SLC31A1, SLC4A8, SLTM, SMAD4, SMC1A, SPATA2, SPIN1, SPOPL, SPTBN1, SRSF12, STAT5B, STRN4, STXBP5, SUV39H1, SYAP1, SYNGR1, TAF8, TARDBP, TBKBP1, TENM4, TGFBR1, THSD4, TIMM10B, TMEM248, TMEM95, TNS1, TOMM40L, TRAM2, TRIB2, TRIR, TRPS1, TTC9, UBE2Z, UNKL, UQCR10, WDR5, WIPF2, XPNPEP1, YBX2, YOD1, YTHDC1, ZCCHC24, ZFHX4, ZNF385A
